Paper: PMC10290068
Gene lists read by software from the paper's tables and supplementary files (Rummagene). Names were converted to human gene symbols, whatever the organism studied; row order is not kept.

Column: 41598_2023_Article_37207.pdf-2-Unnamed_0; 41598_2023_Article_37207.pdf-4-Gene
Genes (16): BGN, CHPF, CHSY1, CHSY3, COL12A1, COL14A1, COL1A1, COL1A2, COL3A1, COL5A1, COL6A1, DCN, ELN, HAS1, HAS2, VCAN

Column: 41598_2023_37207_MOESM1_ESM.pdf-12-Gene_Symbol
Caption: as age, dietary intake, skin aging property, body composition, and physical capacity (Extended Data **1**)  Supplementary Information
Genes (17): BGN, CHPF, CHSY1, CHSY3, COL12A1, COL14A1, COL1A1, COL1A2, COL3A1, COL5A1, COL6A1, DCN, ELN, GAPDH, HAS1, HAS2, VCAN
